Paper: PMC9308224
Source: Rummagene, which extracts columns of genes from supplementary tables. Genes are given as human symbols even where the study used another organism, and not in the table's order.

Column: 13046_2022_2437_MOESM10_ESM.docx-0-Table_S2_Differentially_expressed_mRNAs_regulated_by_PM2_5_in_BEAS-2B_cells
Caption: exposure did not influence the expressions of E1 (PDHA1) and E3 (DLD) genes (Table **S2**)  Additional file 10: Table S2. Differentially expressed mRNAs regulated by PM2.5 in BEAS-2B cells
Genes (380): HECW2, RTKN2, UAP1L1, NFATC2, STRIP2, TUBA1A, CDKN2C, TAGLN, ITPK1, HS1BP3, BOK, MATN2, ZNF367, ABCG1, LACC1, PARD6A, LPXN, SLCO2B1, KRT18, MAP3K8, PDLIM1, CXCL10, TENT5A, PM20D2, BCL2L11, RIGI, B4GALNT4, DDX60, FGFR2, NFE2L3, ABCC2, ALDH3A2, MMP2, ITGB8, TIPARP, HMGA1, CTXN1, SYNGR3, CPM, ANKRD1, SELENOI, IFIT1, CLCN5, G6PD, UACA, SYT14, CD200, PRICKLE1, MCM7, YPEL3, ELAVL2, PAWR, RNF182, THBS1, CARHSP1, NOXA1, CXCL8, IFITM2, ALDH1A3, BNIP3, SLCO4A1, STMN3, LAMA1, SLC7A5, ATP8B3, UPK3B, MXD3, PORCN, GJA1, AHRR, KRT17, CA9, BNIP3L, LOX, F3, MMP1, ANXA10, CBX7, APLN, UCP2, DUSP3, CMPK2, SRXN1, IL7R, PLAT, RHPN2, MBP, HR, SMOX, SPEF2, PBXIP1, EFEMP1, TGM1, SIM2, LHFPL2, SLC30A1, ABCG2, CRIP2, GFRA1, DPYSL2, CPA4, NOG, SLC45A3, IGFBP3, OSGIN1, UNKL, AMH, SCFD2, LIF, KLF2, TBX3, PKP2, MMP14, SERPINB2, CCN2, VEGFA, DLX2, SNAI1, SLITRK6, PTTG1IP, AMPD3, ABHD4, SSBP2, GJB2, MYO1B, NQO1, CITED2, FOSL1, KLF4, IL1R1, CCN3, CTDSPL, CYLD, F2RL2, HDAC9, TRIB3, KRT7, RHPN1, SEL1L3, C2CD2, VAT1, COL8A1, NRXN3, SESN2, RGS4, DPP4, WNT7B, CAVIN2, SLC43A2, GJC2, SAA1, PLA2G4C, TMEM192, AMIGO2, SHISA2, NRG1, EID3, TAB3, SOX9, GNPDA1, CENPU, CXADR, FGF14, TSC22D1, ANPEP, ARHGAP29, GSR, FSTL1, OGFRL1, NDRG1, SLPI, VSIR, MPP7, MGARP, TCIRG1, SLC3A2, ERRFI1, VPS18, MMP15, LYPD1, ELF3, PTGER4, PPARG, GAS1, RASSF7, CKB, VIPR1, IL24, ALCAM, NAV3, AKR1C3, CTDSP1, PPIF, PDGFB, EPSTI1, JUP, COL16A1, EIF3CL, BMP4, SEMA3B, FLCN, SHISAL1, GRAMD2B, CTSS, AK4, SHC3, FST, TRIM7, EZR, TXNIP, EREG, CACNG4, CAV1, MCUB, TRIM16, OASL, HIP1R, HERC5, TMEM156, APOL3, DUSP5, CLIC4, PBX1, PHACTR1, CDKN1C, IRAK2, PALM, ATP2B1, MT1F, A4GALT, ARMC9, NSMAF, DAPK1, RUNX2, CYP1B1, CD14, KRT8, EPB41L4B, CLMP, MYCBP, TNIP3, IFIT2, L3HYPDH, NFIB, TINAGL1, NBEA, CCL5, PPP1R15A, SLC37A2, SEMA3A, PTGS2, MPZL2, WNT5A, LIMS2, ANO2, PPL, IGFBP4, GPNMB, C1QL1, OSGIN2, SP140, DIO2, MAFG, DTX2, GPAT3, HKDC1, DOCK10, RSAD2, XYLB, PRR15, PXK, LURAP1L, GALNT7, SNTB1, LRRC8D, DBP, ARL4C, IFIT3, TKT, GAS6, FZD4, DNAH11, SLC12A8, ALDH3A1, ZNF697, SLC75A1, NAPRT, FAM111B, ALDOC, FAM110B, NANOS1, GBP2, TRIM6, KANK1, SNAI2, CYP1A1, MAFB, MAL2, DEPP1, PDE10A, CHEK2, TNFRSF11A, ALAS1, PPP1R3C, EPHB4, SH2D5, ABCC3, AKR1C1, PTPRK, GCLM, RAB3IL1, SYNJ2, FBXL17, ACKR3, ISG15, FSCN1, GREM1, PPP2R2B, MEST, SLC7A11, TM4SF19, SCG2, SORBS2, SMAD7, SLC6A6, CAVIN1, TNFSF10, IFITM3, PIDD1, STC2, ATP1B1, ABTB1, SERTAD4, RTN4RL1, NR2F1, JARID2, LAMC2, LRP8, SPOCD1, PANX2, GOLGA7B, MRPS24, NUCB2, APCDD1L, PIR, CFD, CMTM1, IL31RA, LYN, EXPH5, CRISPLD2, PDZK1IP1, EFHD1, PEG10, TXNRD1, NPTX1, MSC, POPDC3, BCAM, ZMYND10, SMOC1, NPDC1, GBP4, PLEKHG4B, MT1X, HMOX1, CNKSR3, PNPLA2, ARID5B, E2F2, NXN, IL18, SREBF1, CALM3, RALGPS2, FBXO32, ITGA11, SQSTM1, TRIM29, OTUD1

Column: 13046_2022_2437_MOESM10_ESM.docx-0-Table_S2_Differentially_expressed_mRNAs_regulated_by_PM2_5_in_BEAS-2B_cells_4
Caption: exposure did not influence the expressions of E1 (PDHA1) and E3 (DLD) genes (Table **S2**)  Additional file 10: Table S2. Differentially expressed mRNAs regulated by PM2.5 in BEAS-2B cells
Genes (380): SORBS2, CPM, PDLIM1, TMEM192, SPOCD1, MPZL2, IL24, OASL, CDKN2C, SMAD7, ABCC2, FGFR2, FZD4, PPP1R3C, HERC5, TAGLN, NDRG1, THBS1, KRT18, SLC37A2, GALNT7, ATP1B1, C1QL1, LYPD1, FLCN, LRP8, ALAS1, IL7R, JUP, LRRC8D, CALM3, CNKSR3, IL1R1, CRISPLD2, MMP2, RSAD2, ATP8B3, CKB, IGFBP4, RNF182, SLC75A1, MT1F, NR2F1, SCG2, TRIB3, PBXIP1, RTKN2, TM4SF19, CENPU, FAM111B, CCN2, PPP1R15A, SLC3A2, IFIT1, DBP, DIO2, SHISAL1, LHFPL2, GNPDA1, AMPD3, SREBF1, HECW2, NOXA1, PLA2G4C, BOK, GRAMD2B, MATN2, SLC30A1, NOG, NQO1, RUNX2, RHPN2, CTSS, CYP1A1, LPXN, MT1X, CA9, TNFSF10, ITPK1, COL16A1, SPEF2, GAS6, SNAI2, HDAC9, PRICKLE1, C2CD2, ARHGAP29, VEGFA, FSTL1, HKDC1, EFHD1, RALGPS2, PIDD1, MMP14, TENT5A, MSC, IGFBP3, TSC22D1, UAP1L1, PHACTR1, BCAM, LAMA1, ABCG2, DPP4, SSBP2, ANKRD1, MRPS24, ALDOC, RAB3IL1, GPNMB, PTGS2, DEPP1, CCL5, APCDD1L, UPK3B, DUSP5, SERTAD4, FAM110B, PRR15, SMOC1, TRIM6, OSGIN1, LURAP1L, E2F2, DAPK1, CITED2, ERRFI1, PAWR, AKR1C3, ALDH1A3, CTDSPL, RTN4RL1, PIR, SLC6A6, SEL1L3, TNFRSF11A, LIMS2, SNAI1, IL18, HMOX1, CHEK2, SLC12A8, HIP1R, AK4, SAA1, MGARP, RIGI, PALM, NXN, EFEMP1, EID3, SLPI, UNKL, CMPK2, DTX2, TINAGL1, MEST, LAMC2, ZNF697, CRIP2, EPHB4, EPB41L4B, STC2, AHRR, SLCO2B1, CBX7, PPL, PEG10, CD14, G6PD, PM20D2, L3HYPDH, GJC2, NSMAF, GBP4, SQSTM1, APLN, MYCBP, NFATC2, SLC7A11, CYP1B1, SYNJ2, EPSTI1, MYO1B, TXNIP, SYT14, TRIM7, NRG1, CYLD, ARL4C, GFRA1, HR, SLC7A5, AMH, RASSF7, NFIB, CTXN1, KRT17, ABCC3, CAVIN1, ABTB1, PARD6A, VAT1, BCL2L11, PTGER4, MCM7, CD200, MMP15, PLEKHG4B, PDZK1IP1, SRXN1, STMN3, SOX9, SESN2, FBXO32, DLX2, SIM2, IRAK2, GAS1, MXD3, TIPARP, RGS4, PTTG1IP, SEMA3A, ARMC9, TKT, EXPH5, BNIP3, GREM1, SYNGR3, ALDH3A1, STRIP2, GBP2, MAFG, HS1BP3, DPYSL2, SCFD2, AKR1C1, TRIM29, GJA1, TAB3, TNIP3, COL8A1, IFIT3, TGM1, DDX60, NUCB2, KLF4, CAVIN2, VPS18, NBEA, PLAT, SP140, ABHD4, GCLM, F2RL2, KANK1, NAV3, NFE2L3, IFITM2, SH2D5, PORCN, CAV1, EREG, SHISA2, ANXA10, CXADR, GOLGA7B, CACNG4, UACA, LIF, MBP, EZR, ZNF367, YPEL3, FBXL17, PBX1, APOL3, LYN, CPA4, SELENOI, LOX, IL31RA, POPDC3, KRT8, CTDSP1, ATP2B1, MAL2, SERPINB2, VSIR, XYLB, ISG15, BNIP3L, ABCG1, ITGB8, OTUD1, PPIF, GSR, ITGA11, ELAVL2, KRT7, B4GALNT4, PDE10A, TRIM16, ARID5B, GJB2, CDKN1C, IFITM3, ALDH3A2, PKP2, PTPRK, PXK, DOCK10, WNT7B, PNPLA2, TCIRG1, MT-ATP8, CXCL10, CLCN5, FGF14, CXCL8, ANO2, PPARG, SMOX, SLC45A3, NPTX1, PDGFB, ALCAM, CLMP, GPAT3, MCUB, CARHSP1, NPDC1, ELF3, TXNRD1, NANOS1, OSGIN2, VIPR1, NAPRT, LACC1, TBX3, MMP1, CLIC4, FOSL1, ZMYND10, ACKR3, MAFB, FSCN1, EIF3CL, WNT5A, F3, TUBA1A, SLITRK6, MPP7, BMP4, DUSP3, OGFRL1, UCP2, CFD, RHPN1, DNAH11, HMGA1, SLC43A2, SHC3, ANPEP, PPP2R2B, TMEM156, KLF2, SNTB1, A4GALT, CMTM1, MAP3K8, AMIGO2, FST, SEMA3B, PANX2, IFIT2, SLCO4A1, JARID2, NRXN3
